Paper: PMC10782703
Source: Rummagene, which extracts columns of genes from supplementary tables. Genes are given as human symbols even where the study used another organism, and not in the table's order.

Column: 13046_2024_2944_MOESM1_ESM.docx-0-Gene_Name
Caption: To examine the growth inhibitory efficacy of MP**1**  Additional file 1: Supplementary Table 1. The top 50 genes most significantly (p<0.0001) downregulated by the MP1 in HD-MB03 cells. Supplementary Figure S1. Quantification for the expression of key target proteins. Supplementary Figure S2. MP1 modulates target gene sets. Supplementary Figure S3. Top pathways modulated by MP1. Supplementary Figure S4. Effects of MP1 on PROM1 (CD133) and MYC mRNA expression. Supplementary Figure S5. Effect of MP1 on the stability of MYC protein. Supplementary Figure S6. Principal Component Analysis (PCA) between DMSO and MP1 treatment groups. Supplementary Figure S7. MP1 treatment alters energy metabolism in MB. Supplementary Figure S8. Synergy analysis between MP1 and TEM in MYC-amplified MB cells. Supplementary Figure S9. Effects of inhibitors on body weight and histology of the MB xenograft mice
Genes (36): ACTN1, AHR, ANK3, BPIFB4, CCNB1, CCNF, CDC20, CDH11, CDH6, CTSA, DHX9, EFHD2, FLT1, GALNT2, GBA1, HNRNPM, HNRNPU, IGF1, KPNA2, L1TD1, LAMP1, MYBL2, MYL9, NCLN, NEDD9, NSUN2, PCLAF, PGAM1, PSMD1, SFPQ, SRSF1, STK32B, SUSD2, TEX261, TPX2, ZWINT

Column: 13046_2024_2944_MOESM1_ESM.docx-0-Gene_Name_1
Genes (13): CRABP2, CTSV, FABP5, FEN1, FUS, GRIK3, PCSK5, PROM1, RBM12, RBM14, SACK1D, TPGS2, TPM3
